Paper: PMC7017630 (part 11 of 13)
Source: Rummagene, which extracts columns of genes from supplementary tables. Genes are given as human symbols even where the study used another organism, and not in the table's order.

Column: 12915_2020_743_MOESM12_ESM.xlsx-Duck_Lung1_LPvHP-gene
Caption: in quail, we examined pathway and GO term enrichment of DEGs (see Additional file **12**)  List of differentially expressed genes, FDR < 0.05 and fold change > 1.6 in infection study
Genes (1199): A2M AACS ABCA1 ABCB6 ABCC3 ABCC9 ABHD2 ABRACL ABTB2 ACER2 ACKR2 ACKR5 ACOD1 ACOT7 ACOX2 ACSBG2 ACSL4 ADA ADAM12 ADAM19 ADAM9 ADAMTS1 ADAMTS10 ADAMTS6 ADAMTS7 ADAMTSL3 ADAP2 ADAR ADCY7 ADCY8 ADD2 ADGRA1 ADGRG1 ADIPOR2 ADORA2A ADPGK AGBL3 AGTR2 AK2 AK3 AKT1 ALOX5 AMD1 AMOTL1 ANAPC16 ANGPT1 ANGPTL1 ANK1 ANK2 ANKRD17 ANKRD22 ANKRD6 ANKRD9 ANKS4B ANO1 ANO8 ANP32B ANP32E ANPEP ANTXRL APCDD1L APOBEC1 ARHGAP1 ARHGAP18 ARHGAP25 ARHGAP27 ARHGAP40 ARHGAP42 ARHGAP8 ARHGDIB ARHGEF10 ARHGEF37 ARHGEF4 ARHGEF9 ARIH1 ARL14EP ARL5B ARRDC3 ARRDC4 ARSB ARSJ ART5 ARVCF ASAP3 ASB2 ASPG ASS1 ASXL3 ATF3 ATN1 ATP10A ATP1A1 ATP1B4 ATP2B1 ATP5F1E ATRX AXIN2 B3GALT5 B3GAT2 B3GNT5 B3GNT7 B4GALNT3 B4GALNT4 B4GALT1 BACE2 BACH1 BACH2 BAG3 BAG5 BAHD1 BAK1 BATF3 BBS7 BCL2L14 BCL2L15 BDKRB1 BFAR BGLAP BIRC2 BLTP1 BLVRA BMF BMP2 BMP5 BOD1L1 BPGM BRIX1 BTLA C1QA C1QB C1QC C1QTNF12 C1R C1S C2CD2 C7 CA2 CA4 CACNB4 CALCOCO2 CALHM5 CAMKK2 CAPN5 CARS1 CASP1 CASP3 CASP6 CAT CAVIN1 CBFB CCDC152 CCDC18 CCDC28A CCDC3 CCDC80 CCDC88C CCL19 CCL26 CCN4 CCNA2 CCND1 CCNI CCT7 CD164 CD2AP CD34 CD44 CD47 CD58 CD81 CD82 CD83 CDKN1A CDR2 CEPT1 CETN3 CFLAR CGAS CH25H CHAF1B CHMP1B CHMP4C CHORDC1 CHST15 CIAPIN1 CIB1 CIDEA CIITA CISH CKAP2 CLCN4 CLIP1 CLMP CLSTN3 CLTB CMIP CMKLR1 CMPK2 CMTM8 CMTR1 CMTR2 CNKSR3 CNP COL14A1 COL1A2 COL24A1 COL26A1 COL3A1 COL5A1 COL5A2 COL6A1 COL6A2 COL6A3 COL6A6 COL9A3 COLEC11 COMMD8 CORO2B COTL1 COXFA4 COXFA4L2 CPAMD8 CPNE2 CPT1A CREB3L1 CREG1 CREM CRIP2 CRISPLD2 CROT CRYL1 CRYM CSF1 CSF3R CSRP1 CTDSPL CTNNAL1 CTPS1 CTSB CTSS CUEDC1 CYFIP2 CYGB CYRIA CYSLTR1 DAAM1 DACH1 DAPK1 DCAF6 DCHS1 DCUN1D2 DCUN1D4 DDA1 DDB1 DDIT4 DDX60 DECR2 DENND2A DENND2D DGKH DHCR24 DHX40 DHX58 DIP2B DISP1 DISP3 DLG3 DLG5 DNAJA1 DNAJA4 DNAJB9 DNAJC7 DNASE1L3 DNMBP DOCK10 DOK4 DONSON DOP1B DPT DPYD DRAM1 DRAM2 DSEL DSP DUSP10 DUSP22 DUSP5 DUSP7 DYNLL2 DYSF ECHS1 EDAR EDN1 EDN2 EDNRA EEF1D EEF1G EEF2K EEIG2 EEPD1 EFCAB3 EFCC1 EFHD1 EGFLAM EHD4 EHHADH EIF2AK2 EIF3A EIF3B EIF3F EIF3H EIF3I ELAPOR2 ELAVL2 ELFN1 ELOVL7 EMILIN2 ENDOD1 ENDOV ENPP4 ENTPD2 ENTPD5 EPB41 EPB41L3 EPHA3 EPS8 EPS8L2 ERAP1 ESCO2 ETS2 ETV6 ETV7 EVA1C EXOC6B F10 F2R F8 FAAH2 FADD FAM13A FAM171A1 FAM174B FAM78A FAS FAT1 FAU FBH1 FBLN2 FBLN5 FBN1 FBP1 FBXO3 FBXO33 FBXO42 FBXW4 FDFT1 FECH FGFR1 FGFRL1 FGL1 FHIP1A FHL1 FHL5 FIBIN FKBP4 FKBP5 FMN2 FMNL1 FN1 FNDC1 FNDC3A FNDC3B FNDC5 FOSL2 FRAS1 FREM1 FRMD1 FRY FRZB FSCN1 FSTL1 FYB1 FZD8 FZD9 G3BP1 GABPB2 GALNT15 GALNT16 GAMT GARRE1 GCH1 GCLM GCNT1 GDA GDPD5 GFI1B GFRA2 GFRA3 GFUS GGA2 GGT1 GGT5 GJA1 GJB3 GJC1 GK GLIS1 GLUL GM2A GMCL1 GNG11 GNPTAB GP1BA GPC1 GPCPD1 GPM6B GPR137B GPR50 GPX4 GPX8 GRAMD1B GRB10 GREM2 GRK5 GSDMA GSTK1 GSTO1 GTF2I GTPBP4 GUCD1 GUCY1A1 GUCY1A2 GYG2 H3-3A HACD4 HAGH HDAC9 HECA HELB HELZ2 HHIP HIC1 HIF1A HIPK1 HIPK3 HLF HMGB2 HMGCS1 HMOX1 HNRNPUL2 HOMER3 HPSE HRH1 HS2ST1 HSP90AA1 HSP90B1 HSPA2 HSPA8 HSPH1 HTATSF1 HTR1B HTR1D HTRA1 HYI IFI35 IFIH1 IFT22 IGF1 IGF2 IGF2BP2 IGF2BP3 IGFBP2 IGFBP3 IGFBP4 IGSF5 IKBKE IKZF1 IL13RA1 IL17RA IL4I1 IL4R IL6ST INF2 INPP4A INPP5B INSIG1 IP6K2 IPCEF1 IPMK IRF1 IRF2 IRF7 IRF8 IRS4 ISLR ITGA11 ITGA2 ITGA2B ITGB2 ITGB3 ITPR1 ITPR2 JAG2 JAKMIP1 JAM2 JARID2 JCAD KANK4 KAZN KBTBD11 KCNJ2 KCNJ8 KCNK13 KCNK5 KCNQ1 KCNS1 KCTD20 KDM4A KIAA1217 KIF26A KIT KLC1 KLF15 KLF2 KLF6 KLHL4 KLHL5 KPNA2 KRT23 L3MBTL3 LAMP1 LAMP3 LAPTM5 LARP4B LAYN LCOR LCP1 LCP2 LFNG LGALS2 LGALSL LHFPL6 LIFR LIMK2 LIPA LMCD1 LMLN LMNA LMNB1 LMO2 LNPEP LOXL2 LPAR1 LPAR6 LPGAT1 LPIN1 LPIN3 LRCH2 LRCH3 LRIG3 LRP5 LRRC32 LRRC3B LRRC8A LRRC8C LSS LTBP1 LY6D LY86 LY96 LYST MAEL MAFB MAGI1 MAGI2 MAL MAMDC2 MAN1A1 MAN2B2 MANSC1 MAP2K5 MAP3K14 MAP3K8 MAP4K4 MAPK11 MAPK14 MAPKAPK5 MARCKSL1 MARCO MAST2 MCF2L MCM4 MDFIC MED16 MEGF6 MEOX2 METTL24 MEX3B MGAT4B MGST1 MIB2 MICAL1 MICALL2 MID2 MIER1 MISP MITD1 MKNK1 MLF1 MME MMEL1 MMP11 MMP15 MOV10 MPEG1 MRC2 MRPL30 MRTFB MSMO1 MT-ND3 MTMR4 MUC13 MXD1 MXRA5 MYBPC1 MYD88 MYH10 MYH3 MYH7B MYH9 MYL3 MYL9 MYO10 MYO1F MYO6 MYORG MYOZ3 NACA NAMPT NANP NARF NATD1 NCF4 NDFIP2 NDNF NDRG3 NDRG4 NDUFC2 NECTIN3 NEDD9 NEK6 NELL2 NEO1 NET1 NF2 NFAM1 NFIL3 NFKB1 NFKB2 NFKBIE NHERF2 NHS NIBAN1 NID1 NINJ1 NIPAL3 NKTR NOXRED1 NPNT NPTX2 NR4A3 NRBP2 NRG4 NRIP1 NRK NSD2 NT5DC2 NT5E NTN4 NTNG1 NUB1 NUGGC NUP98 NXN ODC1 ODF2L OGFR OLFML2A OLFML3 OPTN OSMR OTUD4 OXCT1 P2RX4 P2RX7 P2RY6 P3H2 PA2G4 PAIP1 PAK1 PAM PANX1 PAQR8 PARK7 PARP9 PATZ1 PCBD1 PCBD2 PCDH12 PCGF5 PCSK2 PCSK6 PDE10A PDE1C PDGFB PDGFD PDGFRA PDK1 PDXK PDZRN3 PEBP1 PELI1 PFDN1 PFKP PGAP2 PGGHG PGR PHACTR2 PHKB PHYHD1 PIEZO2 PIK3CD PIP5K1B PITPNC1 PKD1 PKDCC PKIA PKIG PLA2G15 PLA2G6 PLAC8 PLAGL1 PLAU PLBD1 PLBD2 PLCL2 PLEC PLEK PLEKHG1 PLEKHG4 PLEKHG5 PLEKHH2 PLEKHO1 PLIN2 PLK2 PLOD1 PLXNB2 PMAIP1 PML PMP22 PNPLA4 PNPLA7 PNRC1 PODXL POFUT3 POSTN PPARG PPIP5K2 PPM1K PPP1CB PPP1R3D PPP2R3A PRDM1 PRELID2 PRELP PRICKLE1 PRIMPOL PRKAR1B PRKX PROK2 PROM1 PROS1 PSD PSMD7 PSMD9 PSME4 PSTPIP1 PSTPIP2 PTBP2 PTBP3 PTCHD3 PTGFR PTGFRN PTGR2 PTGS2 PTK2B PTN PTP4A3 PTPN12 PTPN2 PTPRC PTPRU PXK RAB30 RAB40B RAB44 RAB9A RAI14 RALGDS RAMP3 RANBP2 RAP2A RAPGEF5 RASGEF1A RASGEF1B RASGRP3 RASL11B RASSF2 RBBP4 RBL2 RBM38 RBMS1 RCN1 RDH10 RECK REPS2 RETREG2 RFESD RFNG RFTN1 RGCC RGS7BP RHPN2 RIGI RILPL2 RIPK1 RMDN3 RNF138 RNF144A RNF150 RNF19B RNF213 RNF216 RNF217 RNF24 RNF38 RNPEPL1 RPA1 RPH3AL RPL10A RPL11 RPL12 RPL13 RPL15 RPL17 RPL19 RPL21 RPL22 RPL23 RPL23A RPL24 RPL26L1 RPL3 RPL30 RPL32 RPL34 RPL35 RPL35A RPL37A RPL38 RPL39 RPL4 RPL5 RPL6 RPL7 RPL7A RPL8 RPL9 RPLP0 RPLP2 RPS11 RPS12 RPS13 RPS14 RPS16 RPS18 RPS2 RPS20 RPS23 RPS24 RPS25 RPS27A RPS27L RPS28 RPS29 RPS3 RPS3A RPS4X RPS5 RPS6KA5 RPS7 RPS8 RPSA RRM2 RRP36 RSAD2 RSPO1 RSPO3 RSPRY1 RUBCN RUNX1 RUNX2 S1PR1 SAMD12 SAMHD1 SAT1 SBDS SBF1 SBNO2 SCARA5 SCARB2 SCD SCD5 SCN3B SCPEP1 SCUBE1 SDC4 SDE2 SDF4 SDHC SDK1 SELP SEMA4A SEMA4D SEMA5B SENP2 SERHL2 SERINC1 SERPINB10 SERPINE2 SERPINH1 SERPINI1 SETX SFRP2 SH3BP4 SH3BP5 SH3KBP1 SH3PXD2B SH3TC1 SH3TC2 SHCBP1 SHISA2 SHISA5 SKA3 SKI SLBP SLC16A10 SLC20A1 SLC25A22 SLC25A29 SLC25A38 SLC26A2 SLC29A1 SLC2A11 SLC2A3 SLC30A10 SLC38A1 SLC38A2 SLC38A4 SLC38A6 SLC3A1 SLC40A1 SLC43A2 SLC43A3 SLC4A11 SLC5A8 SLC60A1 SLC66A3 SLC6A15 SLC9A2 SLC9D1 SLCO2A1 SLCO2B1 SLCO3A1 SLF2 SMARCA2 SMC2 SMIM14 SMPD4 SMPDL3A SMS SMTNL2 SNAI2 SNX10 SNX25 SNX3 SNX6 SNX8 SOCS1 SOCS3 SOCS6 SOD1 SORBS1 SORBS3 SOX4 SOX6 SPAM1 SPATA6 SPATS2 SPATS2L SPI1 SPRED1 SPRY3 SPRYD7 SPSB1 SPTLC2 SRGAP1 SRPK1 SSBP3 SSTR1 ST3GAL5 ST3GAL6 STAB2 STARD3NL STAT1 STAT3 STC1 STC2 STK17B STMN1 STOML1 STOX2 STRIP2 STS STX11 STX17 SUDS3 SUSD3 SUSD4 SUSD5 SYBU SYCE3 SYNE1 SYNPO SYT1 SYT6 TACC3 TAGAP TAL1 TAP1 TAP2 TAPBPL TARS1 TASOR2 TBC1D4 TBC1D9 TCIRG1 TDRD6 TES TESC TEX2 TFCP2L1 TFRC TGFBI TGM2 THEMIS2 THUMPD2 TIE1 TIFA TIMP4 TJP1 TKT TLDC2 TLK2 TLR2 TLR3 TLR4 TMCC3 TMED3 TMEFF2 TMEM106A TMEM116 TMEM123 TMEM164 TMEM170A TMEM200A TMEM204 TMEM254 TMEM26 TMEM9 TMLHE TMPO TMPRSS2 TMPRSS7 TMTC4 TNC TNFAIP2 TNFAIP3 TNFRSF1A TNFRSF6B TNFSF10 TNFSF15 TNFSF4 TNIP1 TNIP2 TNRC6B TNS4 TOP2A TOR2A TOR4A TP53BP2 TP53I11 TP53INP1 TPP1 TPPP3 TPRN TRAF1 TRAF2 TRAF3 TRAF3IP2 TRAF5 TRAFD1 TRANK1 TRIM24 TRIM25 TRIM35 TRIM46 TRIM47 TRMT9B TRPC3 TRPS1 TSC22D2 TSC22D3 TSHZ1 TSHZ2 TSNARE1 TSPAN12 TSPAN15 TSPAN32 TTL TUT4 TXNDC9 TXNRD1 UACA UBA2 UBA6 UBE2H UBR2 UFD1 ULK2 UNC13C UNC13D URB1 URM1 USP12 USP18 USP37 USP53 USP6NL VASH1 VCAM1 VCAN VCPKMT VGLL3 VIPR2 VPS37B VWA8 WBP1L WBP4 WDFY1 WDFY2 WDR24 WDTC1 WHAMM WIF1 WNT2B WNT7A WWC3 XG XPA XPO1 YAP1 YBX1 YBX3 ZBED1 ZBTB16 ZBTB47 ZC3H12A ZCCHC2 ZCCHC24 ZDHHC2 ZFAND2A ZFP36L1 ZFYVE21 ZNF366 ZNF385D ZNF423 ZNF521 ZYX

Column: 12915_2020_743_MOESM12_ESM.xlsx-Duck_Lung1_LPvHP-chicken_ortholog
Caption: in quail, we examined pathway and GO term enrichment of DEGs (see Additional file **12**)  List of differentially expressed genes, FDR < 0.05 and fold change > 1.6 in infection study
Genes (1226): AACS ABCA1 ABCA8 ABCA9 ABCB6 ABCC3 ABCC9 ABHD2 ABRACL ABTB2 ACER2 ACKR2 ACKR5 ACOD1 ACOT7 ACOX2 ACSBG2 ACSL4 ADA ADAM12 ADAM19 ADAM9 ADAMTS1 ADAMTS2 ADAMTS6 ADAMTS7 ADAMTSL3 ADAP2 ADAR ADCY7 ADCY8 ADD2 ADGRA1 ADGRG1 ADIPOR2 ADORA2A ADPGK AGBL3 AGTR2 AHNAK2 AK2 AK3 AK4 AKR1B1 AKT1 ALOX5 AMD1 AMOTL1 ANAPC16 ANGPT1 ANGPTL1 ANK1 ANK2 ANKRD17 ANKRD22 ANKRD6 ANKRD9 ANKS4B ANO1 ANO8 ANP32B ANP32E ANPEP ANTXRL APCDD1L ARHGAP1 ARHGAP18 ARHGAP25 ARHGAP27 ARHGAP40 ARHGAP42 ARHGAP8 ARHGDIB ARHGEF10 ARHGEF37 ARHGEF4 ARHGEF9 ARIH1 ARL14EP ARL5B ARRDC3 ARRDC4 ARSB ARVCF ASAP3 ASB2 ASPG ASS1 ASXL3 ATF3 ATN1 ATP10A ATP1B4 ATP2B1 ATP5F1E ATRX AXIN2 B3GALT5 B3GAT2 B3GNT5 B3GNT7 B4GALNT3 B4GALNT4 B4GALT1 BACE2 BACH1 BACH2 BAG3 BAG5 BAHD1 BAK1 BATF3 BBS7 BCL2L14 BCL2L15 BDKRB1 BFAR BIRC2 BLTP1 BLVRA BMF BMP2 BMP5 BOD1L1 BPGM BRIX1 BRWD1 BTF3 BTLA C1QA C1QB C1QC C1QTNF12 C1R C1S C2CD2 C4BPA C7 CA2 CA4 CACNB4 CALCOCO2 CALHM5 CAMKK2 CAND2 CAPN5 CARD19 CARS1 CASP1 CASP10 CASP3 CASP6 CAT CAVIN1 CBFB CCDC18 CCDC28A CCDC3 CCDC80 CCDC88C CCL19 CCL4 CCL5 CCN4 CCNA2 CCND1 CCNI CCT7 CD164 CD1C CD200 CD200R1 CD2AP CD34 CD44 CD47 CD81 CD82 CD83 CDKN1A CDR2 CEPT1 CERS4 CETN3 CFLAR CGAS CH25H CHAF1B CHMP1B CHMP4C CHORDC1 CHST15 CIAPIN1 CIB1 CIDEA CISH CKAP2 CLCN4 CLIC2 CLIP1 CLMP CLSTN3 CLTB CMBL CMIP CMKLR1 CMPK2 CMTM8 CMTR1 CMTR2 CNKSR3 CNP COL14A1 COL1A2 COL24A1 COL26A1 COL3A1 COL5A1 COL5A2 COL6A1 COL6A2 COL6A3 COL6A6 COL9A3 COLEC11 COMMD8 CORO2B COTL1 COXFA4 CPAMD8 CPNE2 CPT1A CREB3L1 CREG1 CREM CRISPLD2 CROT CRYL1 CRYM CSF1 CSF2RB CSF3R CSPG4 CSRP1 CTDSPL CTNNAL1 CTPS1 CTSB CTSS CUEDC1 CX3CL1 CYB561A3 CYBRD1 CYFIP2 CYGB CYP1B1 CYP26B1 CYP2D6 CYP8B1 CYRIA CYSLTR1 DAAM1 DACH1 DAPK1 DCAF6 DCHS1 DCUN1D2 DCUN1D4 DDA1 DDB1 DDIT4 DDX60 DECR2 DENND2A DENND2D DGKH DHCR24 DHX40 DHX58 DIP2B DISP1 DISP3 DLG3 DLG5 DNAJA1 DNAJA4 DNAJB9 DNAJC7 DNASE1L3 DNMBP DOCK10 DOK4 DONSON DPT DPYD DRAM1 DRAM2 DSEL DSP DUSP10 DUSP22 DUSP5 DUSP7 DYNLL2 DYSF ECHS1 EDAR EDN1 EDN2 EDNRA EEF1D EEF2K EEIG2 EEPD1 EFCAB3 EFCC1 EFHD1 EGFLAM EHHADH EIF2AK2 EIF3A EIF3B EIF3H EIF3I ELAPOR2 ELAVL2 ELFN1 ELOVL7 EMILIN2 ENDOD1 ENDOV ENPP4 ENTPD2 ENTPD5 EPB41 EPB41L3 EPHA3 EPS8 EPS8L2 ERAP1 ESCO2 ETS2 ETV6 EVA1C F10 F2R F8 FAAH FAAH2 FABP5 FADD FAM13A FAM171A1 FAM174B FAM78A FAS FAT1 FAU FBH1 FBLN2 FBLN5 FBN1 FBP1 FBXO3 FBXO33 FBXO42 FBXW4 FDFT1 FECH FGFRL1 FGL1 FHIP1B FHL1 FHL5 FIBIN FKBP4 FKBP5 FN1 FNDC1 FNDC3A FNDC3B FNDC5 FOSL2 FOXG1 FRAS1 FREM1 FRMD1 FRY FRZB FSCN1 FSTL1 FYB1 FZD8 FZD9 G3BP1 GALNT15 GALNT16 GAMT GARRE1 GBP7 GCH1 GCLM GCNT1 GDA GDPD5 GFI1B GFRA2 GFRA3 GFUS GGA2 GGT1 GGT5 GIMAP1 GJA1 GJB3 GJC1 GK GLIS1 GLUL GM2A GMCL1 GNAQ GNPTAB GPC1 GPCPD1 GPM6B GPR137B GPR50 GPX4 GPX8 GRAMD1B GRB10 GREM2 GRK5 GSDMA GSTA3 GSTA4 GSTK1 GSTO1 GTF2I GTPBP4 GUCD1 GUCY1A1 GUCY1A2 GYG2 H3-5 HACD4 HACE1 HAGH HECA HELB HELZ2 HEXIM1 HHIP HIC1 HIF1A HIPK1 HIPK3 HLF HMGB2 HMOX1 HNRNPUL2 HPSE HRH1 HSP90AA1 HSP90B1 HSPA12B HSPA2 HSPA8 HSPH1 HTATSF1 HTR1B HTR1D HTRA1 HYI IDI1 IFI35 IFI6 IFIH1 IFIT5 IFT22 IGF1 IGF2 IGF2BP2 IGF2BP3 IGFBP2 IGFBP3 IGFBP4 IGSF5 IKBKE IKZF1 IL13RA1 IL17RA IL4I1 IL4R IL6ST INF2 INPP4A INPP5B INSIG1 INTS6L IP6K2 IPCEF1 IPMK IRF1 IRF2 IRF7 IRF8 IRS4 ISLR ITGA11 ITGA2 ITGB2 ITPR1 ITPR2 JAG2 JAKMIP1 JAM2 JARID2 JCAD KANK4 KAZN KBTBD11 KCNJ2 KCNJ8 KCNK13 KCNK5 KCNQ1 KCNS1 KCTD20 KDM4A KIAA1217 KIF26A KIT KLF15 KLF2 KLF6 KLHL4 KLHL5 KPNA2 KRT23 L3MBTL3 LAMA3 LAMP1 LAMP3 LAPTM5 LARP4B LCN15 LCOR LCP1 LCP2 LFNG LGALS2 LGALSL LHFPL6 LIFR LIMK2 LIMS1 LIPA LITAF LMCD1 LMLN LMNB1 LMO2 LNPEP LOXL2 LPAR1 LPAR6 LPGAT1 LPIN1 LRCH2 LRCH3 LRIG3 LRP5 LRRC32 LRRC3B LRRC8A LRRC8C LSS LTBP1 LY6E LY86 LY96 LYST MAEL MAFB MAGI1 MAGI2 MAL MAMDC2 MAN1A1 MAN2A1 MAN2B2 MANSC1 MAOA MAP2K5 MAP3K14 MAP3K20 MAP3K8 MAP4K4 MAPK11 MAPK14 MAPKAPK5 MARCKSL1 MARCO MASP1 MAST2 MCF2L MCM4 MCRIP2 MDFIC MED16 MEGF6 MEOX2 METTL24 MGAT4B MGST1 MICAL1 MICALL2 MIER1 MISP MITD1 MKNK1 MLF1 MME MMEL1 MMP11 MMP15 MMP2 MOV10 MPEG1 MRC2 MRTFB MSMO1 MST1 MTMR4 MUC13 MX1 MXD1 MXRA5 MYBPC1 MYD88 MYH10 MYH7B MYH9 MYL3 MYO1F MYO6 MYORG MYOZ3 NACA NAMPT NANP NARF NATD1 NAV2 NCF4 NDFIP2 NDNF NDRG4 NDUFC2 NECTIN3 NEDD9 NEK6 NELL2 NEO1 NET1 NF2 NFAM1 NFIL3 NFKB1 NFKB2 NFKBIE NHERF2 NHS NIBAN1 NICOL1 NID1 NINJ1 NIPAL3 NKTR NME2 NMNAT3 NMRK2 NOXRED1 NPNT NPTX2 NR4A3 NRBP2 NRG4 NRK NSD2 NSG1 NT5C1B NT5DC2 NT5E NTN4 NTNG1 NUB1 NUP153 NUP98 NXN OASL ODC1 ODF2L OGFR OLFML2A OLFML3 ONECUT3 OPTN ORM1 OSMR OTUD4 OXCT1 P2RX4 P2RX7 P2RY6 P3H2 PA2G4 PAIP1 PAK1 PALM2AKAP2 PAM PANX1 PAQR8 PARK7 PARP12 PARP14 PARP9 PATZ1 PCBD1 PCBD2 PCDH12 PCGF5 PCSK2 PCSK6 PDE10A PDE1C PDGFB PDGFD PDGFRA PDK1 PDLIM5 PDXK PDZRN3 PEBP1 PFDN1 PFKP PGAP2 PGGHG PGR PHACTR2 PHKB PIEZO2 PIGR PIK3CD PIP5K1B PKD1 PKIA PKIG PLA2G15 PLA2G6 PLAU PLBD1 PLBD2 PLCL2 PLEK PLEKHG1 PLEKHG4 PLEKHG5 PLEKHH2 PLEKHO1 PLIN2 PLK2 PLOD1 PLXNB2 PMAIP1 PMP22 PNPLA4 PNPLA7 PNRC1 PODXL POFUT3 POSTN PPARG PPIP5K1 PPIP5K2 PPM1K PPP1CB PPP1R3D PPP2R3A PRDM1 PRELP PRICKLE1 PRIMPOL PRKAR1B PRKX PROK2 PROM1 PROS1 PSD PSMD7 PSME4 PSTPIP1 PSTPIP2 PTBP2 PTBP3 PTGDS PTGFR PTGFRN PTGS2 PTN PTP4A3 PTPN12 PTPN2 PTPRC PTPRF PTPRN2 PTPRU PXDNL PXK RAB30 RAB40B RAB9A RACK1 RAI14 RALGDS RANBP2 RAP1A RAP2A RAPGEF5 RASA1 RASGEF1A RASGEF1B RASGRP3 RASL11B RASSF2 RBBP4 RBL2 RBM38 RBMS1 RCN1 RDH10 RECK REPS2 RFESD RFNG RFTN1 RGCC RGS18 RGS7BP RHPN2 RIPK1 RIPK3 RMDN3 RNF138 RNF144A RNF150 RNF19B RNF213 RNF216 RNF217 RNF24 RNF38 RNPEPL1 RPA1 RPAIN RPH3AL RPL10A RPL11 RPL12 RPL13 RPL15 RPL17 RPL19 RPL21 RPL22 RPL23 RPL23A RPL24 RPL3 RPL30 RPL32 RPL34 RPL35 RPL35A RPL36A RPL37A RPL38 RPL39 RPL4 RPL5 RPL6 RPL7 RPL7A RPL8 RPL9 RPLP2 RPS11 RPS12 RPS13 RPS14 RPS16 RPS2 RPS20 RPS21 RPS23 RPS24 RPS25 RPS27A RPS27L RPS28 RPS29 RPS3 RPS3A RPS4X RPS5 RPS6KA5 RPS7 RPS8 RPSA RRM2 RSAD2 RSPO1 RSPO3 RSPRY1 RUBCN RUNX1 RUNX2 S100A6 S100A9 S1PR1 SAMD12 SAMD9L SAMHD1 SAT1 SBDS SBF1 SBNO2 SCARA5 SCARB2 SCD SCD5 SCN3B SCPEP1 SCUBE1 SDC4 SDE2 SDF4 SDHC SDK1 SELE SELENOO SELP SEMA3A SEMA4D SEMA5B SENP2 SERHL2 SERINC1 SERPINB1 SERPINB10 SERPINB12 SERPINE2 SERPINH1 SERPINI1 SETX SFRP2 SH3BP4 SH3BP5 SH3KBP1 SH3PXD2B SH3TC1 SH3TC2 SHCBP1 SHISA2 SHISA5 SIGLEC1 SKA3 SKI SLBP SLC16A10 SLC1A6 SLC20A1 SLC25A22 SLC25A29 SLC25A38 SLC26A2 SLC29A1 SLC2A3 SLC30A10 SLC38A1 SLC38A2 SLC38A4 SLC38A6 SLC3A1 SLC40A1 SLC43A2 SLC4A11 SLC5A8 SLC60A1 SLC66A3 SLC6A15 SLC6A2 SLC9A2 SLC9D1 SLCO2A1 SLCO2B1 SLCO3A1 SLF2 SMC2 SMIM14 SMPD4 SMPDL3A SMS SMTNL2 SNAI2 SNX10 SNX25 SNX3 SNX6 SNX8 SOCS1 SOCS3 SOCS6 SOD1 SORBS1 SOX4 SOX6 SPAM1 SPATA6 SPATS2 SPATS2L SPI1 SPINK7 SPRED1 SPRY3 SPRYD7 SPSB1 SPTLC2 SRPK1 SSBP3 SSTR1 ST3GAL5 ST3GAL6 STAB2 STARD3NL STAT1 STAT3 STC1 STC2 STK17B STMN1 STOML1 STOX2 STS STX17 SUDS3 SUSD3 SUSD4 SYBU SYCE3 SYNE1 SYNPO SYT1 SYT6 TACC3 TAGAP TAL1 TAP1 TAP2 TAPBPL TARS1 TASOR2 TBC1D4 TBC1D9 TDRD6 TES TESC TEX2 TFCP2L1 TFF2 TFRC TGFB2 TGFBI TGM2 THEMIS2 THUMPD2 TIE1 TIFA TIMP4 TJP1 TKT TLDC2 TLK2 TLR3 TLR4 TMCC3 TMED3 TMEFF2 TMEM116 TMEM123 TMEM164 TMEM170A TMEM200A TMEM204 TMEM254 TMEM26 TMEM9 TMLHE TMOD4 TMPO TMPRSS2 TMPRSS7 TMTC4 TNC TNFAIP2 TNFAIP3 TNFRSF1A TNFRSF6B TNFSF10 TNFSF15 TNFSF4 TNIP1 TNIP2 TNRC6B TNS4 TOP2A TOR1AIP2 TOR1B TOR2A TOR4A TP53BP2 TP53I11 TP53INP1 TPP1 TPPP3 TPRN TRAF1 TRAF2 TRAF3 TRAF3IP2 TRAF5 TRAFD1 TRANK1 TRIM24 TRIM25 TRIM35 TRIM47 TRMT9B TRPC3 TRPS1 TRPV6 TSC22D2 TSC22D3 TSHZ1 TSHZ2 TSNARE1 TSPAN12 TSPAN15 TSPAN32 TTC31 TTL TUT4 TXNDC9 TXNRD1 UACA UBA2 UBA6 UBE2H UBR2 UFD1 ULK2 UNC13C UNC13D URB1 URM1 USP12 USP18 USP22 USP37 USP53 USP6NL VASH1 VCAM1 VCAN VCPKMT VGLL3 VIPR2 VPS25 VPS37B VWA8 WBP1L WBP4 WDFY1 WDFY2 WDR24 WDTC1 WHAMM WIF1 WNT2B WNT7A WWC3 XCL1 XG XPA XPO1 YAP1 YBX1 YBX3 ZBED1 ZBTB16 ZBTB47 ZC3H12A ZCCHC2 ZCCHC24 ZDHHC2 ZFAND2A ZFP36L1 ZFYVE21 ZNF366 ZNF385D ZNF423 ZNF521 ZP3 ZYX

Column: 12915_2020_743_MOESM12_ESM.xlsx-Duck_Lung1_LPvHP-quail_ortholog
Caption: in quail, we examined pathway and GO term enrichment of DEGs (see Additional file **12**)  List of differentially expressed genes, FDR < 0.05 and fold change > 1.6 in infection study
Genes (1157): AACS ABCA1 ABCB6 ABCC3 ABCC9 ABHD2 ABRACL ABTB2 ACER2 ACKR2 ACKR5 ACOD1 ACOT7 ACOX2 ACSBG2 ACSL4 ADA ADAM12 ADAM19 ADAM9 ADAMTS1 ADAMTS2 ADAMTS6 ADAMTS7 ADAMTSL3 ADAP2 ADAR ADCY7 ADCY8 ADD2 ADGRA1 ADGRG1 ADIPOR2 ADORA2A ADPGK AGBL3 AGTR2 AHNAK2 AK2 AK3 AK4 AKT1 ALOX5 AMD1 AMOTL1 ANAPC16 ANGPT1 ANGPTL1 ANK1 ANK2 ANKRD17 ANKRD22 ANKRD6 ANKRD9 ANKS4B ANO1 ANO8 ANP32E ANPEP ANTXRL APCDD1L ARHGAP1 ARHGAP18 ARHGAP25 ARHGAP27 ARHGAP40 ARHGAP42 ARHGAP8 ARHGDIB ARHGEF10 ARHGEF37 ARHGEF4 ARHGEF9 ARIH1 ARL14EP ARL5B ARRDC3 ARRDC4 ARSB ARSJ ART5 ARVCF ASAP3 ASB2 ASPG ASS1 ASXL3 ATF3 ATN1 ATP10A ATP1B4 ATP2B1 ATP5F1E ATRX AXIN2 B3GALNT1 B3GALT5 B3GAT2 B3GNT5 B3GNT7 B4GALNT3 B4GALNT4 B4GALT1 BACE2 BACH1 BACH2 BAG3 BAG5 BAHD1 BAK1 BATF3 BBS7 BCL2L14 BCL2L15 BDKRB1 BFAR BGLAP BIRC2 BLTP1 BLVRA BMF BMP2 BMP5 BOD1L1 BPGM BRIX1 BRWD1 BTF3 C1QA C1QB C1QC C1QTNF12 C1R C1S C2CD2 C7 CA4 CACNB4 CALCOCO2 CALHM5 CAMKK2 CAPN5 CARD19 CARS1 CASP10 CASP3 CASP6 CAT CAVIN1 CBFB CCDC152 CCDC18 CCDC28A CCDC3 CCDC80 CCDC88C CCL19 CCN4 CCNA2 CCND1 CCNI CCT7 CD164 CD2AP CD34 CD44 CD47 CD81 CD82 CD83 CDKN1A CDR2 CEPT1 CETN3 CFH CFLAR CGAS CH25H CHAF1B CHMP1B CHMP4C CHORDC1 CHST15 CIAPIN1 CIB1 CIDEA CIITA CISH CKAP2 CLCN4 CLIP1 CLMP CLSTN3 CLTB CMIP CMKLR1 CMPK2 CMTM8 CMTR1 CMTR2 CNKSR3 CNP COL14A1 COL1A2 COL24A1 COL26A1 COL3A1 COL5A1 COL5A2 COL6A1 COL6A2 COL6A3 COL6A6 COL9A3 COLEC11 COMMD8 CORO2B COTL1 COXFA4 CPAMD8 CPNE2 CPT1A CREB3L1 CREG1 CREM CRIP2 CRISPLD2 CROT CRYL1 CSF1 CSF3R CSPG4 CSRP1 CTDSPL CTNNAL1 CTPS1 CTSB CTSS CUEDC1 CX3CL1 CYFIP2 CYGB CYRIA CYSLTR1 DAAM1 DACH1 DAPK1 DCAF6 DCHS1 DCUN1D2 DCUN1D4 DDA1 DDB1 DDIT4 DDX60 DECR2 DENND2A DENND2D DGKH DHCR24 DHX40 DHX58 DIP2B DISP1 DISP3 DLG3 DLG5 DNAJA1 DNAJA4 DNAJB9 DNAJC7 DNASE1L3 DNMBP DOCK10 DOK4 DONSON DPT DPYD DRAM1 DRAM2 DSEL DSP DUSP10 DUSP22 DUSP5 DUSP7 DYNLL2 DYSF ECHS1 EDAR EDN1 EDN2 EDNRA EEF1D EEF2K EEIG2 EEPD1 EFCAB3 EFCC1 EFHD1 EGFLAM EHD4 EHHADH EIF2AK2 EIF3A EIF3B EIF3F EIF3H EIF3I ELAPOR2 ELAVL2 ELFN1 ELOVL7 EMILIN2 ENDOD1 ENDOV ENTPD2 ENTPD5 EPB41 EPB41L3 EPHA3 EPS8 EPS8L2 ERAP1 ESCO2 ETS2 ETV6 EVA1C F10 F2R F8 FAAH2 FADD FAM13A FAM171A1 FAM174B FAM78A FAS FAT1 FBH1 FBLN2 FBLN5 FBN1 FBXO3 FBXO33 FBXO42 FBXW4 FDFT1 FECH FGFRL1 FGL1 FHIP1B FHL1 FHL5 FIBIN FKBP4 FKBP5 FMN2 FN1 FNDC1 FNDC3A FNDC3B FNDC5 FOSL2 FRAS1 FREM1 FRMD1 FRY FRZB FSCN1 FSTL1 FYB1 FZD8 FZD9 G3BP1 GALNT15 GALNT16 GAMT GARRE1 GCH1 GCLM GCNT1 GDA GFI1B GFRA2 GFRA3 GFUS GGA2 GGT1 GGT5 GJA1 GJC1 GK GLIS1 GLUL GM2A GNAQ GNPTAB GP1BA GPC1 GPCPD1 GPM6B GPR137B GPR50 GPX4 GPX8 GRAMD1B GRB10 GREM2 GRK5 GSDMA GSTK1 GTF2I GTPBP4 GUCD1 GUCY1A1 GUCY1A2 GYG2 H3-3A HACD4 HACE1 HECA HELB HELZ2 HHIP HIC1 HIF1A HIPK1 HIPK3 HLF HMGB2 HMGCS1 HMOX1 HPSE HRH1 HS2ST1 HSP90AA1 HSP90B1 HSPA2 HSPA8 HSPB9 HSPH1 HTATSF1 HTR1B HTR1D HTRA1 HYI IFIH1 IFT22 IGF1 IGF2 IGF2BP2 IGF2BP3 IGFBP2 IGFBP3 IGFBP4 IGSF5 IKBKE IKZF1 IL13RA1 IL17RA IL4I1 IL4R IL6ST INPP4A INPP5B INSIG1 IP6K2 IPCEF1 IPMK IRF1 IRF2 IRF7 IRF8 IRS4 ITGA11 ITGA2 ITGB2 ITGB3 ITPR1 ITPR2 JAG2 JAKMIP1 JAM2 JARID2 JCAD KANK4 KAZN KBTBD11 KCNJ2 KCNJ8 KCNK13 KCNQ1 KCNS1 KCTD20 KDM4A KIAA1217 KIF26A KIT KLC1 KLF15 KLF2 KLF6 KLHL4 KLHL5 KPNA2 KRT23 L3MBTL3 LAMA3 LAMP1 LAMP3 LAPTM5 LARP4B LCOR LCP1 LCP2 LFNG LGALS2 LHFPL6 LIFR LIMK2 LIMS1 LIPA LITAF LMCD1 LMLN LMNA LMNB1 LMO2 LNPEP LOXL2 LPAR1 LPAR6 LPGAT1 LPIN1 LRCH2 LRCH3 LRIG3 LRP5 LRRC32 LRRC3B LRRC8A LRRC8C LSS LTBP1 LY86 LY96 LYST MAEL MAF MAFB MAGI1 MAL MAMDC2 MAN1A1 MAN2A1 MAN2B2 MANSC1 MAP2K5 MAP3K14 MAP3K8 MAP4K4 MAPK11 MAPK14 MAPKAPK5 MARCKSL1 MARCO MASP1 MCF2L MCM4 MCRIP2 MDFIC MED16 MEGF6 MEOX2 METTL24 MGAT4B MGST1 MICAL1 MICALL2 MIER1 MISP MITD1 MKNK1 MLF1 MME MMEL1 MMP11 MMP15 MMP2 MOV10 MPEG1 MRC2 MRPL30 MRTFB MSMO1 MST1 MTMR4 MUC13 MXD1 MXRA5 MYBPC1 MYD88 MYH10 MYH7B MYH9 MYL3 MYO10 MYO1F MYO6 MYOZ3 NACA NAMPT NANP NARF NATD1 NAV2 NCF4 NDFIP2 NDNF NDRG4 NECTIN3 NEDD9 NEK6 NELL2 NEO1 NET1 NF2 NFAM1 NFIL3 NFKB1 NFKB2 NFKBIE NHERF2 NHS NIBAN1 NID1 NINJ1 NIPAL3 NKTR NME2 NOXRED1 NPNT NPTX2 NR4A3 NRBP2 NRG4 NRIP1 NRK NSD2 NT5DC2 NT5E NTN4 NTNG1 NUB1 NUP153 NUP98 NXN ODC1 ODF2L OGFR OLFML2A OLFML3 OPTN ORM2 OTUD4 OXCT1 P2RX4 P2RX7 P2RY6 P3H2 PA2G4 PAIP1 PAK1 PAM PANX1 PAQR8 PARK7 PARP9 PATZ1 PCBD1 PCBD2 PCDH12 PCGF5 PCSK2 PCSK6 PDE10A PDE1C PDGFB PDGFD PDGFRA PDLIM5 PDXK PDZRN3 PEBP1 PFDN1 PFKP PGAP2 PGGHG PGR PHACTR2 PHKB PHYHD1 PIEZO2 PIK3CD PIP5K1B PITPNC1 PKD1 PKDCC PKIA PKIG PLA2G15 PLA2G6 PLAGL1 PLAU PLBD1 PLBD2 PLCL2 PLEK PLEKHG1 PLEKHG4 PLEKHG5 PLEKHH2 PLEKHO1 PLIN2 PLK2 PLOD1 PLXNB2 PMAIP1 PMP22 PNPLA4 PNPLA7 PNRC1 PODXL POFUT3 POSTN PPARG PPIP5K1 PPIP5K2 PPM1K PPP1CB PPP1R3D PPP2R3A PRDM1 PRELP PRICKLE1 PRIMPOL PRKAR1B PRKX PROK2 PROM1 PROS1 PSD PSMD7 PSMD9 PSME4 PSTPIP1 PSTPIP2 PTBP2 PTBP3 PTGFR PTGFRN PTGR2 PTGS2 PTN PTP4A3 PTPN12 PTPN2 PTPRC PTPRF PTPRN2 PTPRU PXK RAB30 RAB40B RAB44 RAB9A RACK1 RAI14 RALGDS RAP1A RAP2A RAPGEF5 RASA1 RASGEF1A RASGEF1B RASGRP3 RASL11B RASSF2 RBBP4 RBMS1 RCN1 RDH10 RECK REPS2 RETREG2 RFESD RFNG RFTN1 RGCC RGS18 RGS7BP RHPN2 RIPK1 RMDN3 RNF138 RNF144A RNF150 RNF19B RNF213 RNF216 RNF217 RNF24 RNF38 RNPEPL1 RPA1 RPAIN RPH3AL RPL10A RPL11 RPL12 RPL13 RPL15 RPL19 RPL21 RPL22 RPL23 RPL23A RPL24 RPL26L1 RPL3 RPL30 RPL32 RPL34 RPL35 RPL37A RPL38 RPL39 RPL4 RPL5 RPL6 RPL7 RPL7A RPL8 RPL9 RPLP2 RPS11 RPS12 RPS13 RPS14 RPS16 RPS2 RPS20 RPS21 RPS23 RPS24 RPS25 RPS27A RPS27L RPS28 RPS29 RPS3 RPS3A RPS4X RPS6KA5 RPS7 RPS8 RPSA RRM2 RRP36 RSAD2 RSPO1 RSPO3 RSPRY1 RUBCN RUNX1 RUNX2 S1PR1 SAMD12 SAMHD1 SAT1 SBDS SBF1 SBNO2 SCARA5 SCARB2 SCD SCD5 SCN3B SCPEP1 SCUBE1 SDC4 SDE2 SDF4 SDHC SDK1 SELE SEMA3A SEMA4D SEMA5B SENP2 SERHL2 SERINC1 SERPINE2 SERPINH1 SERPINI1 SFRP2 SH3BP4 SH3BP5 SH3KBP1 SH3PXD2B SH3TC1 SH3TC2 SHCBP1 SHISA2 SHISA5 SKA3 SKI SLBP SLC16A10 SLC1A6 SLC20A1 SLC25A22 SLC25A29 SLC25A38 SLC26A2 SLC29A1 SLC2A11 SLC2A3 SLC30A10 SLC38A1 SLC38A2 SLC38A4 SLC38A6 SLC3A1 SLC40A1 SLC43A2 SLC43A3 SLC4A11 SLC5A8 SLC60A1 SLC66A3 SLC6A15 SLC6A2 SLC9D1 SLCO2A1 SLCO2B1 SLCO3A1 SLF2 SMC2 SMIM14 SMPD4 SMPDL3A SMS SMTNL2 SNAI2 SNX10 SNX25 SNX3 SNX6 SNX8 SOCS1 SOCS3 SOCS6 SOD1 SORBS1 SOX4 SOX6 SPAM1 SPATA6 SPATS2 SPATS2L SPI1 SPRED1 SPRY3 SPRYD7 SPSB1 SPTLC2 SRPK1 SSBP3 SSTR1 ST3GAL5 ST3GAL6 STAB2 STARD3NL STAT1 STAT3 STC1 STC2 STK17B STMN1 STOML1 STOX2 STS STX17 SUSD3 SUSD4 SUSD5 SYBU SYCE3 SYNPO SYT1 SYT6 TACC3 TAGAP TAL1 TAP1 TAP2 TAPBPL TARS1 TASOR2 TBC1D4 TBC1D9 TDRD6 TES TESC TEX2 TFCP2L1 TFRC TGFB2 TGFBI TGM2 THEMIS2 THUMPD2 TIE1 TIFA TIMP4 TJP1 TKT TLDC2 TLK2 TLR3 TLR4 TMCC3 TMED3 TMEFF2 TMEM116 TMEM123 TMEM164 TMEM170A TMEM200A TMEM204 TMEM254 TMEM26 TMEM9 TMLHE TMOD4 TMPO TMPRSS2 TMPRSS7 TMTC4 TNC TNFAIP2 TNFAIP3 TNFRSF1A TNFRSF6B TNFSF10 TNFSF15 TNFSF4 TNIP1 TNIP2 TNRC6B TNS4 TOP2A TOR1B TOR2A TOR4A TP53BP2 TP53I11 TP53INP1 TPP1 TPPP3 TPRN TRAF1 TRAF2 TRAF3 TRAF3IP2 TRAF5 TRAFD1 TRANK1 TRIM24 TRIM25 TRIM35 TRIM47 TRMT9B TRPC3 TRPS1 TSC22D2 TSC22D3 TSHZ1 TSHZ2 TSNARE1 TSPAN12 TSPAN15 TTC31 TTL TUT4 TXNDC9 TXNRD1 UACA UBA2 UBA6 UBE2H UBR2 UFD1 ULK2 UNC13C UNC13D URB1 URM1 USP12 USP18 USP22 USP37 USP53 USP6NL VASH1 VCAM1 VCAN VCPKMT VGLL3 VIPR2 VPS25 VPS37B VWA8 WBP1L WBP4 WDFY1 WDFY2 WDR24 WDTC1 WHAMM WIF1 WNT2B WNT7A WWC3 XG XPA XPO1 YAP1 YBX1 YBX3 ZBED1 ZBTB16 ZBTB47 ZC3H12A ZCCHC2 ZCCHC24 ZDHHC2 ZFAND2A ZFP36L1 ZFYVE21 ZNF366 ZNF385D ZNF423 ZNF521 ZYX

Column: 12915_2020_743_MOESM12_ESM.xlsx-Duck_Lung_3_ConvLP-gene
Caption: in quail, we examined pathway and GO term enrichment of DEGs (see Additional file **12**)  List of differentially expressed genes, FDR < 0.05 and fold change > 1.6 in infection study
Genes (83): ACTA1 ACTN2 AHSG ALB ALDOB APCDD1L APOBEC2 APOH ARHGEF4 ATP8A2 C9 CA4 CASQ2 CCR7 CD2 CHST15 CKMT2 CMPK2 CMYA5 COL1A2 COL5A1 COL5A2 CPE CRYM CXCR4 DDX60 DNAH9 EEF1A2 FBP1 FGA FGB FGG FOCAD GPC1 GPM6B HELZ2 HHIP HPGDS IL1R2 IRF7 KLF2 KRT23 LTBP1 MAEL MAP1B MB MLKL MSH4 MYBPC1 MYH3 MYH7B MYL10 MYL3 MYLIP MYOM2 MYOT MYOZ1 NEB NLRC5 NPR3 NR4A3 OSTN PDGFRA PEX5L PGBD5 RASGRP3 RSAD2 SERPINB10 SH3BP4 SLC25A4 SLN SNAI2 SSTR4 STAB1 SYT1 TF TIMP4 TNNC2 TNNI2 TRANK1 TRIM25 USP39 VLDLR

Column: 12915_2020_743_MOESM12_ESM.xlsx-Duck_Lung_3_ConvLP-chicken_ortholog
Caption: in quail, we examined pathway and GO term enrichment of DEGs (see Additional file **12**)  List of differentially expressed genes, FDR < 0.05 and fold change > 1.6 in infection study
Genes (98): ACTA1 ACTN2 ADAM28 AHSG ALB ALDOB APCDD1L APOBEC2 APOH ARHGEF4 ATP8A2 BTF3 CA3 CA4 CASQ2 CCR7 CD2 CHST15 CKMT2 CMPK2 CMYA5 COL1A2 COL5A1 COL5A2 CPE CRYM CXCR4 DDX60 DNAH9 EEF1A2 FBP1 FGA FGB FGG FOCAD GPC1 GPM6B HELZ2 HHIP HPGDS HSPA12B IFIT5 IL1R2 IRF7 KLF2 KRT23 LCN15 LTBP1 MAEL MAOB MAP1B MB MLKL MMP2 MSH4 MX1 MYBPC1 MYH7B MYL10 MYL3 MYLIP MYOM2 MYOT MYOZ1 NLRC5 NPR3 NR4A1 NR4A3 OASL OSTN PDGFRA PEX5L PGBD5 PIGR RASGRP3 RSAD2 S100A9 SAMD9L SERPINA1 SERPINB10 SH3BP4 SLC25A4 SLC6A2 SLN SNAI2 SSTR4 STAB1 SYT1 TF TIMP4 TNNC2 TNNI2 TRANK1 TRIM25 TTR USP39 VLDLR ZC3HAV1

Column: 12915_2020_743_MOESM12_ESM.xlsx-Duck_Lung_3_ConvLP-quail_ortholog
Caption: in quail, we examined pathway and GO term enrichment of DEGs (see Additional file **12**)  List of differentially expressed genes, FDR < 0.05 and fold change > 1.6 in infection study
Genes (85): ACTA1 ACTN2 ADAM28 AHSG ALB ALDOB APCDD1L APOBEC2 APOH ARHGEF4 ATP8A2 BTF3 CA4 CASQ2 CCR7 CD2 CFAP119 CFH CHST15 CKMT2 CMPK2 CMYA5 COL1A2 COL5A1 COL5A2 CPE CXCR4 DDX60 DNAH9 EEF1A2 FGA FGB FGG FOCAD GPC1 GPM6B HELZ2 HHIP HPGDS IL1R2 IRF7 KLF2 KRT23 LTBP1 MAEL MAOB MAP1B MB MLKL MMP2 MSH4 MYBPC1 MYH7B MYL10 MYL3 MYLIP MYOM2 MYOT MYOZ1 NEB NLRC5 NPR3 NR4A1 NR4A3 OSTN PDGFRA PEX5L PGBD5 RASGRP3 RSAD2 SH3BP4 SLC25A4 SLC6A2 SLN SNAI2 SSTR4 STAB1 SYT1 TF TIMP4 TNNC2 TRANK1 TRIM25 USP39 VLDLR
